Paper: PMC8436130
Source: Rummagene, which extracts columns of genes from supplementary tables. Genes are given as human symbols even where the study used another organism, and not in the table's order.

Column: main.nxml--Epigenetic
Caption: et al., 2014 and other epigenetic changes associated with IIRs (Mehta and Jeffrey, 2015) (**Table 1**)  Functional groups of STING highest abundance NE interactors based on raw spectral countsNCLUBF1DEKMFAP1CD11BRL1D1CCDC86NOP2VRK1ILF3KIF22HDGR2NOP58GTF2IUHRF1HSPA1A
Genes (7): BAZ2A BRD2 BRD3 HELLS MECP2 PUM3 RSF1

Column: main.nxml--Histone
Genes (6): H1-2 H1-3 H1-4 H2AC18 H2BC17 H2BC18

Column: main.nxml--RNA
Genes (14): DDX5 EBNA1BP2 HNRNPK HNRNPL HNRNPR PAF1 PSIP1 RBM28 RBMX RBMXL1 RPS27A RRP1B SNRNP70 SRSF2

Column: main.nxml--Other
Genes (14): CCDC86 DEK GTF2I HSPA1A ILF3 ITGAM KIF22 MFAP1 NOP2 NOP58 NUCLEOLIN UBTF UHRF1 VRK1

Column: mmc2.xlsx-210714_-_MSdata_full_set-Unnamed_2
Caption: by sonication, immunoprecipitated (IP'd), cross-links reversed, and putative partners identified by tandem mass spectrometry (**Table S1**)  Table S1. STING NE partners identified by tandem mass spectrometry, related toFigure 3 List of proteins identified by mass spectrometry in STING-GFP and mock-transfected control pulldown samples. STING-GFP enriched ‘top hits’ are highlighted in orange and show proteins that have a normalised spectral score at least 2-fold enriched over the mock sample and are represented by 2 or more peptides or by 1 peptide with 2 or more spectra
Genes (408): AATF ACTB ADNP AGRN AHCTF1 ALYREF ANXA1 ANXA11 API5 APLP2 ARAP2 ARMC6 ATAD2 ATAD5 ATG7 ATRX AZGP1 BAZ1A BAZ1B BAZ2A BAZ2B BCOR BOLA2 BPTF BRD1 BRD2 BRD3 BRD4 BRDT BRPF1 BRPF3 BRWD1 CBX3 CBX5 CCAR1 CCDC59 CDC73 CDCA7 CDK12 CECR2 CENPB CENPF CENPV CFAP43 CGNL1 CHAF1B CHD1 CHD2 CHD4 CHD7 CHD8 CKAP2 CKAP4 CKAP5 CLPB CLSPN CNOT2 COX5A CSE1L CTCF CTSV CUL4B CUX1 CWC22 DCD DDOST DDX1 DDX17 DDX18 DDX21 DDX23 DDX3X DDX41 DDX42 DDX47 DDX5 DDX50 DEK DIP2A DMAP1 DMD DOCK2 DOK6 DSC1 DSG1 DZIP3 EBNA1BP2 EED EHMT1 EHMT2 EPG5 ESF1 EVI5L EVPL EZH2 FABP5 FANCI FAT2 FAT4 FBXL2 FBXO10 FUS GANAB GCC2 GIGYF1 GLYR1 GNL3 GPC1 GPC3 GPC4 GRIA4 GRWD1 GTF2I GTPBP4 H1-0 H1-10 H2AC25 H2AX H2AZ1 HDAC1 HDAC2 HELLS HM13 HMGB2 HNRNPC HNRNPD HNRNPK HNRNPL HNRNPR HNRNPU HPDL HSPA5 HSPA8 HSPA9 HYOU1 IDH3G ILF2 ILF3 IMMT INO80 INTS7 IRS2 ITGAM ITPR1 ITPR2 IWS1 JADE1 JADE3 KANK2 KAT6A KAT6B KAT7 KAT8 KDM1A KDM1B KDM2A KDM5B KDM8 KIF22 KIF2A KIF4A KIF5A KMT2A KMT2E KPLCE KPNB1 KPRP KRI1 KRT84 LARP7 LBR LEO1 LMNA LMNB1 LMNB2 LUC7L LYAR MAST1 MATR3 MBD1 MCF2 MCM2 MCM3 MCM4 MCM6 MCM7 MCM8 MDC1 MECP2 MEN1 MFAP1 MLLT1 MPHOSPH10 MRE11 MRTO4 MSGN1 MTA1 MTA2 MTF2 MUC5B MYG1 MYH1 MYH4 MYH8 MYOZ2 NAV3 NBAS NBEA NEFH NF1 NIN NIPBL NKAP NLRP8 NOC2L NOC3L NOLC1 NOM1 NOP2 NOP56 NOP58 NPHP4 NPM1 NSD2 NSUN4 NTMT2 NUMA1 NUP37 NVL OR1B1 PAF1 PARP1 PARP2 PARVG PBRM1 PDS5A PDS5B PEX1 PGM2 PGS1 PHF14 PHF2 PHF6 PHIP PIBF1 PLCB3 PLCH1 PLEC POGZ POLR2A POP1 POTEE POTEJ PPIG PPM1D PPP1R3A PRDX1 PRKDC PRR11 PSIP1 PSME4 PWP1 PYGM RAD18 RAI1 RALY RAN RASA1 RBBP4 RBBP5 RBBP7 RBL1 RBM19 RBM23 RBM25 RBM28 RBM33 RBM34 RBMX RBPJ RCC1 RCOR1 REXO4 RFC1 RNF6 RNPS1 RPN1 RRP1 RRP12 RRP1B RRP8 RRS1 RSF1 RTCB RUNDC1 SAFB SAFB2 SCAI SCMH1 SCML2 SDC2 SDC4 SEC62 SEC63 SET SF3A3 SF3B1 SF3B2 SF3B3 SFI1 SFPQ SIN3A SLTM SMC1A SMC1B SMC2 SMC3 SMC4 SMC6 SMTN SNRPD1 SNRPD2 SNRPD3 SNX18 SNX31 SON SOS2 SPATA19 SPCS3 SPTBN1 SRCAP SRP72 SRRM1 SRRM2 SRRT SRSF1 SRSF2 SRSF3 SRSF4 SRSF5 SRSF6 SRSF7 SRSF8 SRSF9 SSRP1 STAG1 STAG2 STRBP SUN2 SUPT5H SUPT6H SURF6 SUZ12 SYMPK SYNE2 TACC1 TAF15 TBC1D32 TCF20 TDRD6 TERF2 TGM3 TIGD2 TMTC3 TMX1 TMX4 TNKS TNKS2 TONSL TOP1 TOP2A TOP2B TPR TPX2 TRA2A TRA2B TRIM24 TRIM28 TRIP12 TRPM8 TTF1 U2SURP UBTF UFL1 UHRF1 UTP18 UTP3 VCAN VDAC2 VRK1 VRK3 VWA3A WDR11 WDR36 WDR43 WDR5 WDR7 WDR76 WDR87 WDR90 WIZ WLS XIRP1 XPC XRCC1 XRCC5 XRCC6 ZFP91

Column: mmc2.xlsx-210714_-_MSdata_full_set-Unnamed_3
Genes (721): AATF ACIN1 ACTB ACTL6A ADGB ADNP AGRN AHCTF1 ALB ALYREF AMY1A ANKRD36 ANXA1 ANXA11 API5 APLP2 ARAP2 ARGLU1 ARID1A ARID1B ARID4A ARID4B ARMC6 ATAD2 ATAD2B ATAD3A ATAD3B ATAD5 ATG7 ATOSB ATP2A2 ATP5F1A ATRX AZGP1 BAZ1A BAZ1B BAZ2A BAZ2B BCLAF1 BCOR BCORL1 BGN BOLA2 BPTF BRD1 BRD2 BRD3 BRD4 BRDT BRIX1 BRPF1 BRPF3 BRWD1 BYSL CACTIN CANX CBX3 CBX5 CCAR1 CCDC144A CCDC157 CCDC47 CCDC57 CCDC59 CCDC60 CCDC66 CCDC71 CCDC86 CCDC87 CDC73 CDCA7 CDCA7L CDK11B CDK12 CECR2 CENPB CENPF CENPV CEP152 CFAP263 CFAP43 CGNL1 CHAF1A CHD1 CHD2 CHD4 CHD7 CHD8 CKAP2 CKAP2L CKAP4 CKAP5 CLASP2 CLASRP CLPB CLSPN CNOT2 CNTRL COL5A1 CORO1B COX5A CSE1L CSTA CTCF CTDSPL2 CTNNBL1 CUL4B CUX1 CWC22 DCD DDOST DDX1 DDX17 DDX18 DDX21 DDX23 DDX39A DDX39B DDX3X DDX41 DDX42 DDX47 DDX5 DDX50 DEK DIP2A DLGAP5 DMAP1 DMD DNAJC13 DNAJC21 DNAJC9 DNMT3A DNTTIP2 DOCK10 DOCK2 DOK6 DPYSL5 DRC7 DSC1 DSG1 DSP DZIP3 EBNA1BP2 EED EFCAB6 EFTUD2 EHMT1 EHMT2 EIF5B EIF6 EPG5 EPS8L1 ERLIN2 ESF1 EVI5L EVPL EZH2 FABP5 FANCD2 FANCI FARSB FASTKD2 FAT2 FAT4 FBL FBXL2 FBXO10 FLG2 FTSJ3 FUS GALNT10 GANAB GAPDH GATAD2A GCC2 GIGYF1 GLYR1 GNL2 GNL3 GOLGA4 GPATCH4 GPC1 GPC3 GPC4 GRIA4 GRIN3B GRWD1 GTF2F1 GTF2I GTF3C1 GTF3C2 GTPBP4 H1-0 H1-10 H1-2 H1-3 H1-4 H1-5 H1-6 H2AC11 H2AC18 H2AC20 H2AC21 H2AX H2AZ1 H2BC11 H2BC14 H2BC17 H2BC18 H3-3A H3C1 H3C15 H4C1 HARS1 HDAC1 HDAC2 HDGFL2 HDGFL3 HEATR1 HECTD1 HELLS HIRIP3 HMGB2 HNRNPA1 HNRNPA1L2 HNRNPA2B1 HNRNPA3 HNRNPAB HNRNPC HNRNPD HNRNPDL HNRNPH1 HNRNPK HNRNPL HNRNPR HNRNPU HNRNPUL1 HNRNPUL2 HP1BP3 HPDL HRNR HSP90AB1 HSP90B1 HSPA12B HSPA1A HSPA1L HSPA2 HSPA5 HSPA6 HSPA8 HSPA9 HSPD1 HSPG2 HYOU1 IDH3G IL12RB2 ILF2 ILF3 IMMT INCENP INO80 INTS3 INTS7 IQGAP1 IRS2 ITPR1 ITPR2 IWS1 JADE1 JADE3 JRKL JUP KANK2 KAT6A KAT6B KAT7 KAT8 KATNA1 KCNAB1 KDM1A KDM1B KDM2A KDM5B KDM8 KIAA0586 KIAA0825 KIAA1614 KIF20A KIF20B KIF21A KIF21B KIF22 KIF2A KIF4A KIF5A KMT2A KMT2E KMT5C KNOP1 KPLCE KPNA2 KPNB1 KPRP KRI1 KRT1 KRT10 KRT13 KRT14 KRT16 KRT17 KRT18 KRT2 KRT24 KRT4 KRT5 KRT6A KRT6B KRT6C KRT71 KRT72 KRT73 KRT74 KRT75 KRT77 KRT78 KRT79 KRT80 KRT84 KRT9 L3MBTL3 LARP7 LBR LCOR LEO1 LGALS3BP LIG3 LMAN1L LMNA LMNB1 LMNB2 LRPPRC LUC7L LUC7L2 LUC7L3 LYAR MACF1 MACROH2A1 MACROH2A2 MAP7D2 MAST1 MATR3 MB MBD1 MCF2 MCF2L2 MCM2 MCM3 MCM4 MCM6 MCM7 MCM8 MDC1 MECP2 MEN1 METAP1 MFAP1 MGA MIS18BP1 MKI67 MLLT1 MME MPHOSPH10 MPHOSPH8 MRE11 MROH8 MRTO4 MSGN1 MSL3 MTA1 MTA2 MTF2 MUC5B MYBBP1A MYH1 MYH4 MYH8 MYOZ2 NAP1L1 NAV3 NBAS NBEA NCAPD2 NCAPG NCBP3 NCCRP1 NEFH NEXMIF NF1 NIN NIPBL NKAP NLRP8 NNT NOC2L NOC3L NOLC1 NOM1 NOP2 NOP53 NOP56 NOP58 NOP9 NPHP4 NPM1 NSD2 NSUN4 NTMT2 NUCLEOLIN NUDT13 NUMA1 NUP188 NUP210 NUP37 NVL NYNRIN OR1B1 OTULIN PAF1 PARP1 PARP2 PARVG PBRM1 PCDHA10 PDS5A PDS5B PEX1 PGM2 PGM2L1 PHF14 PHF2 PHF6 PHIP PIBF1 PICALM PLCB3 PLCH1 PLEC PLEKHA7 PLEKHS1 PNISR PNN POGZ POLR2A POP1 POTEE POTEJ POU3F3 PPIG PPM1D PPP1CC PRDX1 PRKDC PRP4K PRPF38A PRPF40A PRPF6 PRR11 PRR14L PSIP1 PSME4 PUM3 PWP1 PYGM RAB3GAP1 RACGAP1 RAD18 RAD51AP2 RAI1 RALY RAN RANGAP1 RASA1 RB1CC1 RBBP4 RBBP5 RBBP7 RBL1 RBM19 RBM23 RBM25 RBM28 RBM33 RBM34 RBMX RBMXL1 RBMXL2 RBPJ RCC1 RCOR1 REXO4 RFC1 RNF216 RNF6 RNPS1 RPL11 RPL18 RPL22 RPL23 RPL23A RPL24 RPL27 RPL27A RPL30 RPL31 RPL36AL RPL4 RPL5 RPL7A RPL8 RPN1 RPS14 RPS2 RPS23 RPS27A RPS3 RPS6 RPS8 RRP1 RRP12 RRP1B RRP8 RRP9 RRS1 RSF1 RSL1D1 RTCB RUNDC1 RUVBL2 S100A8 SAFB SAFB2 SCAF1 SCAF11 SCAI SCMH1 SCML2 SDAD1 SDC2 SDC4 SEC23B SEC62 SEC63 SET SF3A3 SF3B1 SF3B2 SF3B3 SFI1 SFPQ SHANK1 SIN3A SLC35B2 SLC35F5 SLC7A6 SLC9A2 SLFN11 SLTM SMARCA2 SMARCA4 SMARCA5 SMARCAD1 SMARCC1 SMARCC2 SMARCD1 SMARCD2 SMARCD3 SMC1A SMC1B SMC2 SMC3 SMC4 SMC6 SMTN SNRNP40 SNRNP70 SNRPA1 SNRPB SNRPD1 SNRPD2 SNRPD3 SNRPF SNX18 SNX31 SON SOS2 SPCS3 SPTBN1 SRCAP SRP72 SRRM1 SRRM2 SRRT SRSF1 SRSF10 SRSF12 SRSF2 SRSF3 SRSF4 SRSF5 SRSF6 SRSF7 SRSF8 SRSF9 SSC5D SSRP1 STAG1 STAG2 STING1 STRBP SUB1 SUN2 SUPT16H SUPT5H SUPT6H SURF6 SUV39H1 SUZ12 SYMPK SYNCRIP SYNE2 TACC1 TADA2B TAF15 TBC1D32 TCERG1 TCERG1L TCF20 TCOF1 TDRD6 TERF2 TGM3 THRAP3 TIGD2 TIMELESS TMEM214 TMPO TMTC3 TMX1 TMX4 TNKS TNKS2 TNRC18 TONSL TOP1 TOP2A TOP2B TOPAZ1 TOR1AIP1 TPR TPX2 TRA2A TRA2B TRIM24 TRIM28 TRIP12 TRPM8 TSG101 TTF1 TTN TWIST2 U2SURP UBA52 UBTF UFL1 UHRF1 UNC13C USP17L2 UTP18 UTP3 VARS1 VCAN VCP VDAC2 VIM VPS9D1 VRK1 VRK3 VWA3A WDR11 WDR36 WDR43 WDR5 WDR7 WDR76 WDR87 WDR90 WIZ WLS XIRP1 XPC XRCC1 XRCC5 XRCC6 YBX1 YTHDC1 ZC3H13 ZC3H18 ZFP91 ZMYND8 ZNF141 ZNF280C ZNF512 ZNF512B ZNF581 ZNF638 ZNF644 ZNF800 ZRANB2 ZSWIM3 ZSWIM9
